Paper: PMC12155756
Gene lists read by software from the paper's tables and supplementary files (Rummagene). Names were converted to human gene symbols, whatever the organism studied; row order is not kept.

Column: main.nxml-Table_2-Protein
Genes (6): AGPAT5 CPSF1 DNMT3A KIF18B NDUFA10 REXO1
